Paper: PMC11364772
Gene lists read by software from the paper's tables and supplementary files (Rummagene). Names were converted to human gene symbols, whatever the organism studied; row order is not kept.

Column: 41419_2024_7030_MOESM1_ESM.docx-1-Unnamed_0; 41419_2024_7030_MOESM2_ESM.docx-9-log2_transformed_1
Genes (12): GDF15, ECM1, NMB, TMEM158, ITGA5, LOXL2, ANGPTL4, FOSL1, MT1X, GADD45B, SERPINE1, TGFB1
